Paper: PMC8297390
Source: Rummagene, which extracts columns of genes from supplementary tables. Genes are given as human symbols even where the study used another organism, and not in the table's order.

Column: Data_Sheet_1.xlsx-Table_S8-Unnamed_7
Caption: in this study was purchased from China Qilu Animal Health Co., Ltd. (Jinan, China) (**Supplementary Table 1**)  Click here for additional data file
Genes (209): MEI4, NT5DC1, FSTL5, SLC13A3, DNAH9, LRP1B, GKN2, DCC, DDC, ADCY2, BMAL1, MLF1, FRY, PRKG1, MAMDC2, ARHGAP42, GYG1, THSD7B, EAF1, KCNIP1, ANK2, CHST9, GRID2, SGPP2, LONRF2, WDR33, ESYT3, DHRS12, NVL, YAP1, TMEM184C, KATNIP, ICA1, FRK, ZNF274, ENAH, CRB1, CNTNAP2, ATRNL1, SERAC1, IPO7, SLC7A14, LCP1, ATXN1, CCDC178, PTPRR, SDHAF4, TMCO4, RIOK1, VPS13C, SCYL2, ST6GALNAC3, KLRB1, CEP350, SDCCAG8, PPM1H, HYDIN, ADGRE3, TEAD1, KLHL1, CDH26, STAU2, TRANK1, PDPK1, IL16, KLHL14, MMP13, PREX1, FAM124A, SUSD1, OSBPL6, ADAM12, TRPM3, CSMD1, FBXL7, SLC8A1, LYPD6, RIC3, KCTD8, CSN1S1, ROR2, MBNL1, EIF4ENIF1, GULP1, KCNAB1, PARD3, RAI14, EXT2, ADD2, EMCN, VSIG4, AIG1, PGR, KCNK3, VOPP1, RBBP8, TMEFF2, SGCZ, ABLIM1, EPB41L1, GALNT6, PTPRM, SLCO2A1, SESN3, UMAD1, SORCS1, GPC5, FTO, THEMIS, CCDC148, ASIC2, SH3D19, ENOX1, KCNK2, EPG5, PLA2G12B, SERGEF, VPS54, CCDC146, FAM168B, SNTG2, CTNND2, LMO1, FHIP2A, NDST4, DPP10, EVPL, ANKH, NCAM1, TBXT, TMEM123, TBC1D31, GPATCH2L, PCDH17, TMEM117, ENOX2, DHX40, VWA8, NKAIN2, TMEM164, RAB17, CPNE4, SEMA5A, DNAJC7, CNTN6, CNTN5, TCF7L1, NBAS, SPAG16, C2CD3, ARHGAP28, ANK3, PDLIM5, ARHGAP10, TMEM154, PPME1, MYO9B, DGKH, TLN2, CLSTN2, AARS1, GARRE1, CCDC122, DPP6, CNOT1, SORCS3, MND1, ABHD3, RIMBP2, AASDH, NPAS3, MTUS2, NME9, STEAP3, DENR, RGS22, TMEM132C, GMPS, KAT6B, TNR, FSHR, COL16A1, LHFPL6, CTNNA3, DCP1B, DOK6, TNRC6A, RABGAP1L, MSRA, GRIA4, NLGN1, DOCK3, RABEP1, LRBA, ADGRL3, CWF19L2, ZFYVE9, CP, CDH18, INPP4B, PTEN, MX2, SMCHD1, NBEA, DSCAM, PHC2, DYNC2H1, CUX2, ZRANB3

Column: Data_Sheet_1.xlsx-Table_S9-Unnamed_7
Caption: in this study was purchased from China Qilu Animal Health Co., Ltd. (Jinan, China) (**Supplementary Table 1**)  Click here for additional data file
Genes (175): NCKAP5, FBXL7, FHIP2A, CHST9, SEMA5A, DNAH9, MAL2, FNDC3A, CTNND2, PCDH17, FSTL5, UMAD1, DPP10, ADGRB3, SLC14A2, CCDC178, STAU2, SESN3, SLC7A14, SLC13A3, TNRC6A, PTPRR, ADD2, DSG3, MX2, IL1RAPL2, MBNL1, PARD3, ANK2, SGCZ, ADAM23, CDH18, DOK6, TMCO4, SULT1E1, PCDH9, DIPK1A, GFRA1, CP, CTNNA2, TNC, ELOVL6, GMPS, TEAD1, JAKMIP2, GYG1, AASDH, HYDIN, ADGRL3, KCNH8, CTPS2, DACH2, ENAH, CWF19L2, CSMD1, VOPP1, NR3C2, EMCN, SVEP1, FSHR, DDC, KCTD8, ST6GALNAC3, ADAM12, ZFYVE9, DPP6, NDST4, PREX1, TMEM117, AADACL4, ROR2, ABLIM1, DNAJC7, CCDC122, MND1, PRKG1, MMP13, FRK, MLF1, C2CD3, CCDC148, NPAS3, SFXN5, MTUS2, PLA2G12B, BMAL1, CLSTN2, EPG5, SLCO2A1, LCP1, ARHGAP10, YAP1, MRRF, LRBA, GRIA4, KCNAB1, DHX40, ZRANB3, NLGN1, NCAM1, GRID2, SMCHD1, CPNE4, TENM3, RIC3, PHC2, SORCS3, ARHGAP42, AMPH, KCNK2, ATRNL1, SGPP2, DSCAM, VPS54, VWA8, VPS13C, KIF6, INPP4B, RABGAP1L, FAM124A, AIG1, LONRF2, ANKH, RIOK1, NBEA, PTPRM, NT5DC1, CNTNAP2, CDH26, KLHL1, TRPM3, MEI4, ADCY2, EXT2, ENOX2, GKN2, GPC5, LRRC63, THEMIS, GPATCH2L, LHFPL6, LYPD6, NVL, DTNBP1, SCYL2, ANK3, PGR, SORCS1, CNTN5, ASIC2, DOCK3, SERGEF, NBAS, ADGRE3, CDH12, TMEFF2, CELF2, CSNK2A2, PDLIM5, PSMB2, CEP350, FTO, CTNNA3, RAI14, FRY, ABHD3, CSN1S1, SLC8A1, ICA1, EAF1, SLC44A5, RGS22, DENR, GULP1, WDFY4

Column: Data_Sheet_1.xlsx-Table_S10-Unnamed_7
Caption: in this study was purchased from China Qilu Animal Health Co., Ltd. (Jinan, China) (**Supplementary Table 1**)  Click here for additional data file
Genes (177): RABGAP1L, OSBPL6, LRRC63, MEI4, PCDH17, ARHGAP42, ANK3, ZRANB3, GFRA1, PDLIM5, ADD2, EMCN, VOPP1, EPG5, INPP4B, SEMA5A, SGCZ, ASIC2, ADGRL3, ADGRE3, ARHGAP10, KCNK2, ICA1, ABHD3, MX2, HEPH, DOK6, SORCS1, SLC13A3, TMCO4, DSG3, ADAM23, LYPD6, SDCCAG8, TENM3, AIG1, ST6GALNAC3, WDR33, DIPK1A, GRID2, PARD3, JAKMIP2, CDH26, ABLIM1, DNAJC7, MND1, EAF1, EPB41L1, ZNF274, DENR, KIF6, FAM124A, CNTN5, VPS13C, NT5DC1, PSMB2, RIOK1, AASDH, GMPS, TNRC6A, SLC8A1, PGR, DHX40, CLSTN2, MLF1, TMEFF2, PTPRM, WDFY4, PPM1L, CELF2, GYG1, ADGRB3, TNC, KLHL1, VPS54, YAP1, GPC5, FRY, NLGN1, NBEA, NCKAP5, FBXL7, TMEM132C, FSHR, LRBA, THEMIS, AADACL4, BRINP2, SCN8A, CCDC178, FRK, CTNND2, RBBP8, SCYL2, XDH, NBAS, NME9, SESN3, TMEM117, DPP10, CHST9, NVL, DTNBP1, PLA2G12B, CNTNAP2, RAI14, CP, CEP70, CTNNA3, C2CD3, DNAH9, GKN2, ADAM12, IL1RAPL2, FHIP2A, ZFYVE9, TRPM3, PTPRR, DSCAM, GREB1L, SGPP2, CTNNA2, SULT1E1, ANKH, SORCS3, NPAS3, SLCO2A1, CWF19L2, RABEP1, CCDC122, MAL2, MMP13, SMCHD1, SLC14A2, CSMD1, TCF7L1, PREX1, DDC, GULP1, RGS22, MRRF, LHFPL6, STAU2, CDH18, ROR2, FSTL5, FTO, PRKG1, CSN1S1, DOCK3, SERGEF, TEAD1, VWA8, GPATCH2L, ANK2, LONRF2, CMSS1, KCTD8, NCAM1, RIC3, DPP6, UMAD1, CPNE4, ATRNL1, CCDC148, HYDIN, LCP1, SLC7A14, MTUS2, NDST4, GRIA4, ADCY2, CDH12, MBNL1, ENAH, SERAC1, KCNAB1

Column: Data_Sheet_1.xlsx-Table_S11-Unnamed_7
Caption: in this study was purchased from China Qilu Animal Health Co., Ltd. (Jinan, China) (**Supplementary Table 1**)  Click here for additional data file
Genes (130): EPG5, PRKG1, CHST9, DPP10, FRY, CTNNA3, ADAM12, FAM124A, SMCHD1, DNAJC7, LONRF2, VWA8, SLC8A1, ST6GALNAC3, NVL, ANK3, SGPP2, GPC5, FRK, GKN2, TMCO4, SCYL2, NPAS3, MBNL1, NT5DC1, ARHGAP10, YAP1, FSHR, TRPM3, DOCK3, ASIC2, NLGN1, DSCAM, PTPRR, MMP13, CCDC122, GPATCH2L, CWF19L2, FTO, PARD3, SEMA5A, CTNND2, KCNK2, CSN1S1, CLSTN2, EAF1, SLC13A3, PREX1, GRIA4, CNTN5, CPNE4, CCDC178, ANKH, VPS13C, VOPP1, NBAS, PLA2G12B, FBXL7, TNRC6A, RAI14, CDH18, UMAD1, SLCO2A1, KLHL1, ADGRL3, THEMIS, NBEA, ABLIM1, ABHD3, KCTD8, INPP4B, ZFYVE9, ARHGAP42, TMEFF2, DDC, MTUS2, RIC3, DENR, NCAM1, DHX40, ICA1, MND1, ADGRE3, LRBA, STAU2, FSTL5, ATRNL1, PTPRM, DNAH9, SORCS1, KCNAB1, PDLIM5, SERGEF, ADD2, EMCN, ADCY2, ANK2, AASDH, GMPS, CDH26, LHFPL6, DPP6, LYPD6, RGS22, ROR2, ENAH, GULP1, LCP1, MLF1, CCDC148, MEI4, CSMD1, TMEM117, MX2, CP, PCDH17, HYDIN, VPS54, SORCS3, ZRANB3, RIOK1, DOK6, C2CD3, GRID2, RABGAP1L, PGR, FHIP2A, AIG1, CNTNAP2, GYG1
